Paper: PMC9617877 (part 3 of 5)
Gene lists read by software from the paper's tables and supplementary files (Rummagene). Names were converted to human gene symbols, whatever the organism studied; row order is not kept.

Column: 41467_2022_34179_MOESM7_ESM.xlsx-Fig_4e-Unnamed_7
Genes (2318): AARS2, AASDH, ABCA10, ABCA9, ABCB4, ABCB5, ABCC2, ABCG5, ABHD15, ABHD18, ABHD2, ABHD4, ABHD6, ABHD8, ABR, ABRAXAS2, ACBD4, ACOT11, ACP6, ACSF3, ACTA2, ACTN2, ACTR3B, ADAM12, ADCK1, ADCY1, ADCY7, ADORA2B, ADPRH, ADSS2, AFAP1L1, AFAP1L2, AFF3, AFG1L, AGGF1, AGO4, AGPAT3, AGPAT4, AHNAK2, AHRR, AIM2, AIMP2, AJAP1, AK5, AK6, AK7, AK9, AKAP10, AKAP6, ALG6, ALK, ALKBH1, ALKBH4, ALPK1, ALPK3, AMDHD1, AMIGO1, AMN1, AMPD3, AMZ1, ANGEL2, ANKHD1-EIF4EBP3, ANKLE1, ANKMY1, ANKRD13C, ANKRD23, ANKRD26, ANKRD33B, ANKRD44, ANKRD46, ANKRD6, ANKS1A, ANKS1B, ANKS6, ANO3, ANO5, ANTXR2, AOX1, AP3B2, AP3M2, AP3S2, AP4S1, AP5S1, APBA1, APCDD1, APH1B, APIP, APLF, APOBEC3D, APOBEC3F, APOL3, APPBP2, ARCN1, ARFGEF3, ARFIP1, ARHGAP25, ARHGAP27, ARHGAP28, ARHGAP31, ARHGAP35, ARHGAP39, ARHGAP6, ARHGEF17, ARHGEF18, ARHGEF28, ARHGEF37, ARHGEF39, ARHGEF4, ARHGEF40, ARHGEF6, ARHGEF9, ARL13B, ARL14EP, ARMC1, ARNT2, ARRB1, ARV1, ARVCF, ASAP3, ASB13, ASB2, ASB3, ASF1B, ASIC4, ASPA, ASPM, ASTE1, ASTN2, ASXL2, ATE1, ATF7, ATF7-NPFF, ATG4C, ATL1, ATM, ATOSA, ATP10A, ATP10B, ATP10D, ATP2B4, ATP6V0A2, ATP6V1C1, ATP6V1E2, ATP7A, ATP7B, ATPSCKMT, ATR, ATRIP, ATXN7L1, AVIL, AVL9, B3GALT1, B3GALT2, B3GALT6, B3GALT9, BAHCC1, BAZ1A, BAZ2B, BBOF1, BBS10, BBS12, BCAT1, BCDIN3D, BEND7, BET1, BFAR, BICRAL, BIN3, BIRC3, BKGD, BLACAT1, BLM, BLOC1S5, BMERB1, BMX, BNIPL, BOLA1, BORA, BORCS8, BPNT1, BRCA1, BRCA2, BRCC3, BRD3, BRD3OS, BRI3BP, BRME1, BRSK1, BRWD1, BSN, BTBD2, BTBD8, BTN2A2, BTN3A1, BTN3A3, C10orf143, C10orf88, C10orf90, C11orf24, C11orf65, C12orf43, C12orf60, C13orf46, C14orf132, C14orf93, C17orf75, C19orf44, C1RL, C1orf116, C1orf162, C1orf226, C1orf50, C1orf74, C21orf58, C21orf91, C2CD2, C2orf42, C2orf68, C2orf72, C3orf18, C5orf22, C5orf34, C6orf163, C6orf47, C6orf89, C9orf153, C9orf85, CAAP1, CAB39, CAB39L, CABLES1, CABLES2, CABYR, CAD, CALML4, CAMK4, CAMKK1, CAMKK2, CAPS2, CARD14, CARD6, CARD8, CARF, CARNMT1, CASP7, CASP8, CASP8AP2, CASQ2, CAV1, CAVIN4, CBFA2T2, CBX5, CBX6, CBX7, CBY1, CC2D1B, CCAR1, CCBE1, CCDC102A, CCDC110, CCDC122, CCDC125, CCDC136, CCDC142, CCDC146, CCDC149, CCDC15, CCDC17, CCDC18, CCDC191, CCDC25, CCDC30, CCDC32, CCDC62, CCDC69, CCDC71, CCDC77, CCDC90B, CCDC92, CCDC97, CCM2, CCN4, CCNF, CCNJL, CD200, CDC42SE1, CDC7, CDH7, CDIP1, CDK18, CDK6, CDKL1, CDKL5, CDON, CDPF1, CDR2L, CEMIP, CEND1, CENPB, CENPI, CENPQ, CEP126, CEP162, CEP19, CEP20, CEP295, CEP41, CEP57, CEP57L1, CEP68, CFAP126, CFAP184, CFAP263, CFAP418, CFAP44, CFAP97, CGGBP1, CHAC2, CHAF1A, CHCHD4, CHM, CHMP6, CHRM1, CHRNA10, CHST1, CHST12, CHTF8, CHURC1, CIAO3, CIITA, CILK1, CIMIP2C, CIP2A, CLBA1, CLCN3, CLCN4, CLCN5, CLCN6, CLDN15, CLEC2D, CLHC1, CLIP1, CLIP2, CLMB, CLMN, CLMP, CLOCK, CMAS, CMTM1, CMYA5, CNNM1, CNOT10, CNR1, CNST, COG2, COG8, COLEC11, COLGALT2, COLQ, COQ5, COQ7, COQ9, CORO2A, CORO2B, CPEB1, CPLANE2, CPM, CPNE5, CPPED1, CPSF2, CPSF3, CPSF4, CPT1A, CPT2, CRACD, CRACR2A, CREB1, CREB3L4, CREB5, CREBL2, CRK, CRMP1, CRYGS, CSMD3, CSNK1D, CSNK1G1, CSPG4, CSTF2T, CSTF3, CTIF, CTNS, CTSK, CTTNBP2, CTXND1, CUTC, CWF19L1, CXXC4, CYB5R5, CYBC1, CYP2R1, CYREN, DAB2IP, DAPK1, DBF4B, DBNDD1, DBT, DCAF10, DCAF4L1, DCAF7, DCAKD, DCBLD1, DCBLD2, DCP1B, DCSTAMP, DDO, DDX50, DDX60L, DEMA1, DENND11, DENND2A, DENND4B, DENND6A, DEPDC1, DEPDC4, DEPTOR, DET1, DFFA, DFFB, DGCR2, DGKG, DHH, DHODH, DHTKD1, DHX32, DIPK1A, DIPK1C, DIS3L, DISC1, DISP1, DIXDC1, DLK2, DNAAF10, DNAAF11, DNAAF2, DNAAF5, DNAH1, DNAH11, DNAI4, DNAI7, DNAJA3, DNAJB14, DNAJB5, DNAJC11, DNAJC13, DNAJC14, DNAJC16, DNAJC17, DNAJC18, DNAJC28, DNAJC30, DNAJC6, DNAL4, DNASE1, DNHD1, DNMT3A, DNTTIP1, DOCK10, DOCK3, DOK1, DOK3, DOLK, DOP1A, DOP1B, DPF3, DPH5, DPP8, DRC10, DRC3, DRC4, DRP2, DSN1, DTNA, DTNBP1, DTWD1, DTX1, DTX2, DTX3L, DTX4, DUS2, DUS4L, DUSP16, DUSP19, DUSP3, DYNC2I1, DYNC2LI1, DYSF, DZANK1, DZIP3, E2F3, E2F5, E2F7, E2F8, EBAG9, ECHDC3, EDARADD, EDEM3, EDN3, EDNRA, EDNRB, EEA1, EEF2K, EEF2KMT, EEFSEC, EFR3B, EGFR, EHBP1, EHD2, EHD4, EHHADH, EIF2AK2, EIF4EBP2, ELAC1, ELAVL4, ELF4, ELK3, ELMOD2, ELOVL2, ELOVL6, ELP4, EME1, EMG1, EMILIN2, EML5, ENDOV, ENOX1, ENOX2, ENTPD1, EPHB1, EPHX4, EPM2A, EPOR, ERBB3, ERCC4, ERI2, ERICH1, ERMAP, ERMARD, ESCO1, ESCO2, ESPL1, ESRRG, ESYT3, ETAA1, ETV5, ETV6, EVA1A, EVA1C, EVI2A, EVI5L, EXD3, EXO1, EXO5, EXOC6, EXOSC3, EXPH5, EXTL1, FADD, FAF2, FAHD1, FAM111A, FAM111B, FAM114A1, FAM120B, FAM120C, FAM131B, FAM149A, FAM161A, FAM161B, FAM163A, FAM167A, FAM184A, FAM184B, FAM186B, FAM20A, FAM20C, FAM216A, FAM219A, FAM227A, FAM228B, FAM241A, FAM53B, FAM76A, FAM78B, FAM86B1, FAM89A, FAN1, FARSA, FASTKD1, FAXC, FAXDC2, FBH1, FBXL18, FBXL19, FBXO10, FBXO16, FBXO17, FBXO21, FBXO28, FBXO34, FBXO36, FBXO38, FBXO4, FBXO41, FBXO42, FBXO43, FBXO6, FBXW8, FCMR, FDXACB1, FERMT1, FGF1, FGF2, FHOD3, FKRP, FLACC1, FLAD1, FLI1, FLRT2, FLYWCH1, FMN2, FMNL3, FMO4, FMO5, FN3K, FNTA, FOXK1, FOXN3, FOXP4, FPGT, FPGT-TNNI3K, FRK, FRMD4A, FRMD4B, FRMPD4, FSAF1, FYB1, FYCO1, GAB3, GABPB1, GABPB2, GABRA5, GABRB3, GABRR2, GALK2, GALNT3, GAN, GARIN1A, GARNL3, GARRE1, GATA4, GATAD1, GBGT1, GCNA, GCNT1, GCNT2, GDPD1, GDPGP1, GEMIN2, GEMIN7, GEMIN8, GEN1, GFPT2, GGA3, GGACT, GGPS1, GHR, GID4, GIMAP2, GIN1, GINS1, GIT2, GJA3, GJA5, GK, GLI2, GLI3, GLIS3, GNAZ, GNB1L, GNE, GOLGA1, GOLGA3, GOLGA5, GOLPH3, GOLPH3L, GON4L, GOPC, GORAB, GPALPP1, GPANK1, GPATCH1, GPHRB, GPR135, GPR137C, GPR146, GPR156, GPR157, GPR161, GPR180, GPR19, GPR63, GPR75, GRAMD1A, GRAMD1B, GRAMD1C, GRAMD2B, GRAMD4, GRAP2, GREB1L, GRIA2, GRIN2D, GRIP1, GRK5, GRTP1, GSAP, GSDMB, GSE1, GSKIP, GSTCD, GTF2E1, GTF2H1, GTF2H2C, GTF2IRD1, GTF2IRD2, GTF3C1, GTPBP10, GTPBP2, GUCY1A1, GVQW3, GYG2, HABP4, HARBI1, HAUS1, HAUS6, HCN1, HCN3, HDAC11, HDAC4, HDDC3, HDHD3, HDX, HEATR5A, HECW2, HELQ, HEMK2, HEXIM2, HIP1, HIRA, HLCS, HLF, HMBS, HMG20A, HMGCL, HMGXB4, HMMR, HNF4G, HOGA1, HOMEZ, HOXA2, HOXD12, HPS3, HPS6, HPSE2, HPX, HRK, HROB, HS1BP3, HS3ST1, HS6ST1, HSD17B13, HSPA12A, HSPBAP1, HTR2B, HTR2C, HYKK, HYLS1, IBTK, ICA1, IFI44L, IFNAR1, IFNAR2, IFNLR1, IFT140, IFT27, IFT38, IFT70A, IFT81, IFT88, IGIP, IGSF1, IKZF4, IL15, IL15RA, IL17RA, IL17RD, IL19, IL21R, IL22RA1, IL6R, IL7, IMPG2, ING4, INIP, INKA2, INPP1, INSYN2B, INTS14, INTS2, INTS3, INTS8, INTS9, INTU, IP6K1, IP6K3, IPO13, IQANK1, IQCH, IQSEC1, IRAK1BP1, IRAK2, IRAK4, IRF2, ISCA2, ISM1, ITGA2, ITGB8, JAGN1, JAKMIP2, JAZF1, JCAD, JHY, JMJD4, JOSD1, JPH1, KANK2, KAT14, KATNAL2, KATNIP, KAZN, KBTBD11, KBTBD3, KCNAB1, KCNAB2, KCNE5, KCNG1, KCNG4, KCNH1, KCNJ10, KCNJ8, KCNK6, KCNMB3, KCNN3, KCNQ4, KCNQ5, KCTD18, KCTD20, KCTD21, KCTD5, KDM4D, KEL, KHNYN, KIAA0040, KIAA0513, KIAA0753, KIAA0825, KIAA1143, KIAA1217, KIAA1671, KIAA1755, KICS2, KIF14, KIF15, KIF24, KIF26B, KIF27, KIF2A, KIF3C, KIF6, KLF15, KLF7, KLHDC1, KLHDC10, KLHDC8A, KLHL12, KLHL20, KLHL22, KLHL26, KLHL27, KLHL29, KLHL3, KLHL36, KLHL41, KLHL42, KLHL5, KLK2, KMO, KNSTRN, KNTC1, KRABD5, KRCC1, KREMEN1, KRIT1, KRT80, KYAT1, L3HYPDH, L3MBTL2, L3MBTL4, LACC1, LACTB2, LARP4B, LARP7, LBHD1, LCA5, LCA5L, LCAT, LCTL, LDAH, LDB3, LDHC, LDLRAD4, LDLRAP1, LEMD2, LETM2, LIAT1, LIMD1, LIN52, LIN7A, LINGO2, LINS1, LIPE, LIPT1, LMAN2L, LMBRD2, LMCD1, LMLN, LMX1B, LNP1, LONRF1, LPAR3, LPAR4, LPCAT1, LRGUK, LRIF1, LRIG2, LRRC2, LRRC20, LRRC27, LRRC34, LRRC37A2, LRRC39, LRRC4B, LRRC56, LRRC63, LRRC73, LRRC8D, LRRIQ3, LRRK1, LRSAM1, LSM14A, LSM6, LURAP1, LVRN, LYPD6, LYPLAL1, LYRM2, LYRM7, LYSET, LYSMD1, LYSMD3, LYST, LZIC, MAEA, MAK, MAMLD1, MAN1C1, MAP2, MAP3K10, MAP3K11, MAP3K12, MAP3K9, MAP7D3, MAP9, MAPK4, MAPKAPK5, MAPRE3, MAPT, MARK4, MASTL, MAU2, MAVS, MBD3, MBD5, MBLAC2, MBNL2, MBTD1, MBTPS2, MCEE, MCF2L, MCOLN2, MDC1, MDH1B, MEAK7, MED11, MED22, MED29, MED7, MED9, MEF2C, MEIOB, MEIOC, MELK, METAP1D, METTL1, METTL15, METTL16, METTL23, METTL25B, METTL2A, METTL2B, METTL4, MFAP3L, MFSD8, MGME1, MICAL2, MICU3, MINAR1, MINDY1, MIPOL1, MITD1, MITF, MKKS, MLH3, MLPH, MLX, MLYCD, MMAA, MMACHC, MMD, MND1, MOB3A, MOB3B, MOCOS, MOCS3, MORC2, MORN1, MORN4, MOSMO, MOSPD1, MOSPD2, MPI, MPPED2, MPST, MR1, MRM1, MRO, MRPL45, MRPS6, MRPS9, MRTFB, MS4A7, MSANTD4, MSH5, MSS51, MTA1, MTAP, MTCL2, MTERF2, MTFMT, MTFR1L, MTFR2, MTHFR, MTHFSD, MTM1, MTNAP1, MTR, MTRES1, MTRFR, MUS81, MVK, MX2, MYH3, MYLK4, MYO16, MYO5C, MYO9B, MYOM2, MYPOP, MYRIP, MYT1, MZF1, NAA80, NACC2, NAGS, NAPEPLD, NAT1, NAV1, NAV2, NBPF11, NBPF12, NBPF20, NBR1, NCALD, NCK2, NCKAP5L, NCOA3, NCOA5, NDOR1, NDST3, NDUFV3, NEB, NEDD4, NEIL3, NEK10, NEK5, NEK6, NEK8, NEMP1, NEMP2, NEU3, NEURL1B, NFATC1, NFATC2, NFIC, NFKBIL1, NFX1, NHLRC2, NHSL3, NINL, NIPA1, NIPAL1, NIPAL2, NIPAL3, NIT1, NKAPD1, NKD1, NLGN3, NLN, NLRP1, NLRX1, NME6, NMNAT1, NMNAT3, NMRK1, NMT1, NOL4L, NOX4, NOX5, NOXRED1, NPAT, NPHP3, NPIPB11, NPIPB15, NPIPB3, NPIPB4, NPIPB5, NR1H3, NR1I3, NREP, NRP2, NRROS, NRTN, NSD1, NSRP1, NSUN3, NSUN6, NT5M, NUCKS1, NUDT12, NUDT18, NUDT6, NUDT7, NUP37, NUP62, NUTM2D, OCA2, ODAD4, OGDH, OMA1, ONECUT2, OPA3, OPHN1, OPN3, OR1F1, OR2W3, OR51B4, OR7D2, ORAI1, ORAI2, ORAI3, ORC2, ORC3, ORC5, OSBP2, OSBPL5, OSGEPL1, OTUB2, OTUD7B, OXTR, P2RX7, PAAF1, PAFAH2, PAIP2B, PALB2, PALD1, PALLD, PALM, PAN2, PANK1, PAPLN, PAQR5, PAQR7, PAQR8, PARG, PARP4, PARP9, PARS2, PAX8, PBX4, PCTP, PCYT1A, PCYT1B, PDE3A, PDE3B, PDE5A, PDE6D, PDE7B, PDE9A, PDIK1L, PDPK1, PELI3, PER3, PEX1, PEX11A, PEX14, PEX6, PFKFB4, PGCKA1, PGPEP1, PGRMC2, PHACTR2, PHC2, PHF11, PHF20, PHLDB1, PHLDB2, PHLDB3, PHOSPHO2, PI4KB, PID1, PIERCE2, PIGA, PIGB, PIGBOS1, PIGM, PIGV, PIH1D2, PIK3R5, PIP4K2B, PIP5K1C, PKD1L1, PKD1L2, PKD2, PKIA, PKNOX2, PKP4, PLAC8L1, PLAGL1, PLAGL2, PLCE1, PLCH1, PLD1, PLEKHA4, PLEKHA7, PLEKHG1, PLEKHG2, PLEKHH1, PLLP, PLPP6, PLS1, PLSCR4, PLXNA2, PMCH, PMS1, PMS2, PNLIPRP3, PNPLA3, POC5, POLA2, POLD3, POLG2, POLH, POLI, POLL, POLM, POLQ, POLR1A, POLR3C, POLR3F, POLR3GL, POU6F1, POU6F2, PPARA, PPARD, PPM1E, PPM1F, PPM1H, PPM1K, PPP1R10, PPP1R13L, PPP1R21, PPP1R3D, PPP2R2B, PPP3CB, PPWD1, PRCD, PRDM10, PRDM15, PRDM16, PRDM5, PRDM7, PREB, PRELID3A, PRH1, PRICKLE3, PRIM1, PRIMPOL, PRKAA2, PRKAB1, PRKACB, PRKCZ, PRLR, PROM1, PROSER3, PRR14L, PRR3, PRR5L, PRRG1, PRRX1, PRUNE1, PRUNE2, PSCA, PSEN1, PSKH1, PSMD5, PSRC1, PTCD1, PTCD2, PTCHD4, PTER, PTGDR2, PTGIS, PTK2B, PTK6, PTPDC1, PTPN21, PTPN3, PTPN9, PTPRE, PTPRH, PTPRR, PUDP, PURB, PUS10, PUS7L, PWWP3A, PXMP4, PXYLP1, PYCR3, PYGO1, PYM1, PYROXD2, QNG1, QRICH1, R3HDM1, R3HDM2, RAB11FIP4, RAB12, RAB24, RAB27B, RAB29, RAB31, RAB36, RAB3A, RAB3D, RAB3GAP2, RAB40A, RAB40B, RAB40C, RAB5B, RAB7B, RAB9B, RABEP1, RABEPK, RABGAP1, RABL3, RAD51D, RAD52, RAD9B, RADIL, RAG1, RAI1, RAI14, RALGPS2, RAP1GAP2, RAPGEF4, RAPGEF5, RAPGEFL1, RARB, RASAL1, RASD2, RASEF, RASGRF1, RASGRP1, RASL10B, RASSF2, RASSF4, RB1, RBL1, RBM12B, RBM15B, RBM20, RBM23, RBM43, RBMS3, RBSN, RCAN3, RDH10, RECQL5, RELB, REP15, REPS2, RETREG1, REXO1, RFC4, RFFL, RFT1, RFTN2, RFWD3, RFX1, RFX2, RFX3, RGMA, RGP1, RGR, RGS17, RGS19, RGS20, RHBDD1, RHBDF2, RHBDL2, RHNO1, RHOBTB1, RHOBTB3, RHOT1, RIBC2, RIC8B, RIDA, RIGI, RILPL1, RIMBP3, RIMS2, RIMS3, RIOX1, RIPK1, RMI1, RMI2, RMND5B, RNF111, RNF135, RNF144A, RNF146, RNF157, RNF170, RNF185, RNF19A, RNF213, RNF214, RNF215, RNF217, RNF24, RNF34, RNF41, RNF43, RNFT2, RNMT, RPA2, RPAP1, RPAP2, RPGRIP1L, RPH3AL, RPP14, RPP38, RPS6KA2, RPS6KL1, RPUSD1, RRH, RSF1, RSKR, RSPH3, RSPRY1, RTKN, RTKN2, RTN4IP1, RTN4RL1, RTP4, RUBCN, RUBCNL, RUFY1, RUMY1, RUMY2, RUMY4, RUNDC1, RUSC2, RUVBL1, RWDD2A, RWDD2B, RWDD3, RXYLT1, S100PBP, S1PR2, S1PR3, SACK1G, SAMD15, SAMD9L, SAMTOR, SAPCD1, SARM1, SATB1, SAYSD1, SBNO2, SCAMP5, SCD5, SCN2A, SCRN3, SCYL3, SDHAF4, SEC22A, SELENOI, SELPLG, SEMA3D, SEMA4G, SEMA6D, SENP1, SENP8, SEPTIN3, SETDB2, SETMAR, SETX, SFXN2, SGF29, SGK3, SGMS1, SGO1, SH2B2, SH2D2A, SH2D4A, SH3D19, SH3PXD2A, SH3PXD2B, SH3TC1, SHC4, SHISAL1, SHLD2, SHROOM3, SHROOM4, SIK2, SIMC1, SIPA1L3, SIRPA, SIRT4, SIRT5, SKIL, SLAIN1, SLAMF7, SLC10A5, SLC12A4, SLC12A7, SLC13A3, SLC15A2, SLC16A2, SLC16A5, SLC16A6, SLC16A7, SLC17A5, SLC17A6, SLC19A3, SLC1A1, SLC1A4, SLC22A1, SLC22A23, SLC24A1, SLC24A3, SLC24A5, SLC25A13, SLC25A15, SLC25A17, SLC25A34, SLC25A37, SLC25A40, SLC25A42, SLC25A43, SLC26A2, SLC29A2, SLC29A3, SLC2A10, SLC2A12, SLC2A6, SLC30A10, SLC30A4, SLC30A6, SLC33A1, SLC35A1, SLC35A5, SLC35B3, SLC35B4, SLC35D4, SLC35E2B, SLC35F1, SLC35F6, SLC35G2, SLC35H1, SLC36A1, SLC37A1, SLC38A1, SLC38A12, SLC38A7, SLC38A9, SLC39A10, SLC43A2, SLC44A3, SLC44A5, SLC45A1, SLC45A4, SLC46A1, SLC46A3, SLC5A3, SLC66A1, SLC6A15, SLC6A16, SLC6A17, SLC6A6, SLC6A9, SLC7A2, SLC7A4, SLC7A5, SLC9A8, SLC9C1, SLCO4A1, SLCO4C1, SLF2, SLFN11, SLFN5, SLITRK3, SLX4, SLX4IP, SMAD9, SMARCAD1, SMARCAL1, SMC1B, SMC6, SMCR8, SMG9, SMIM10L2A, SMIM10L2B, SMIM14, SMIM20, SMKR1, SMPX, SMUG1, SMYD4, SNAP29, SNAPC5, SNAPIN, SNCG, SNORC, SNPH, SNRNP40, SNTB1, SNTB2, SNX10, SNX19, SNX21, SORBS1, SORBS2, SORD, SOX10, SOX7, SP2, SPATA12, SPATA17, SPATA7, SPC24, SPDL1, SPECC1L, SPEG, SPESP1, SPHK2, SPIRE2, SPMIP4, SPRED3, SPRYD7, SPSB2, SPTBN2, SPTSSA, SRGAP3, SRR, SRRD, SSPN, ST3GAL1, ST6GAL1, ST6GALNAC2, STAMBP, STAMBPL1, STARD13, STAT5B, STAU2, STEAP3, STK10, STK31, STK32A, STK38, STK40, STKLD1, STN1, STOML1, STON1, STOX1, STPG1, STRADA, STRIP2, STUM, STX12, STX17, STX5, STXBP1, STXBP3, STXBP4, STXBP5, STXBP6, STYK1, SUGP1, SULT1C2, SUOX, SUPT16H, SUPT20H, SUV39H1, SUV39H2, SVIL, SYCP2, SYN3, SYNC, SYNE3, SYNM, SYNPO, SYT1, SYT12, SYT14, SYT16, SYT17, SYTL2, SYTL3, SYTL5, SZT2, TAB1, TACC2, TADA2A, TAF12, TAF2, TANGO2, TANGO6, TANK, TAOK3, TAS2R10, TAS2R3, TAS2R4, TAS2R5, TASOR, TATDN3, TBC1D10A, TBC1D14, TBC1D16, TBC1D24, TBC1D25, TBC1D31, TBC1D8B, TBCEL, TBL1X, TBL2, TBX19, TBXA2R, TCAF1, TCAF2, TCEA3, TCEANC2, TCP10L, TCP11L2, TDG, TDP1, TDP2, TDRD7, TEAD4, TECPR2, TECTA, TEDC1, TEDC2, TEF, TERF2, TESK2, TESMIN, TEX15, TEX19, TFAP2B, TFAP4, TFCP2, TFEB, TFEC, TGFA, TGFB2, TGIF2, THAP5, THAP8, THAP9, THEM4, THEM6, THEMIS2, THNSL1, THNSL2, THRB, THTPA, THUMPD3, TIAM2, TIGAR, TIGD2, TIGD4, TIGD5, TIGD6, TIGD7, TIMM9, TINF2, TIRAP, TJAP1, TLCD3A, TLCD5, TLN2, TLR1, TLR2, TLR5, TM9SF4, TMC7, TMCC1, TMCC2, TMCC3, TMCO4, TMED8, TMEM102, TMEM117, TMEM120B, TMEM144, TMEM150C, TMEM154, TMEM169, TMEM170B, TMEM171, TMEM177, TMEM182, TMEM185B, TMEM186, TMEM187, TMEM192, TMEM203, TMEM217, TMEM223, TMEM229B, TMEM242, TMEM266, TMEM267, TMEM42, TMEM44, TMEM53, TMEM60, TMEM69, TMEM79, TMEM86A, TMOD1, TMOD2, TMTC2, TMTC4, TNFAIP1, TNFRSF11A, TNFRSF19, TNFRSF1A, TNFRSF1B, TNFRSF25, TNFSF4, TNKS2, TNS1, TNS2, TNS3, TOE1, TOM1L2, TOMM40L, TOP3A, TOP3B, TOR1A, TOR4A, TOX2, TP53, TP73, TPPP, TPTE, TRAF1, TRAF2, TRAF3IP2, TRAFD1, TRAIP, TRAPPC12, TRAPPC13, TRAPPC3, TREH, TRERF1, TRIM14, TRIM2, TRIM38, TRIM39, TRIM4, TRIM5, TRIM56, TRIM62, TRIM65, TRIM66, TRIM69, TRIP11, TRIQK, TRMT10B, TRMT13, TRMT1L, TRMT5, TRMT61B, TRMT9B, TRPC1, TRPM1, TRPM2, TRPV1, TRPV4, TSEN2, TSG101, TSGA10, TSHZ3, TSTD2, TTBK2, TTC21A, TTC33, TTC34, TTC39A, TTC39B, TTC8, TTC9C, TTI1, TTLL1, TTLL11, TTLL12, TTLL6, TTPAL, TTYH2, TUBD1, TULP3, TXK, TYSND1, TYW2, TYW5, UACA, UBAP1L, UBE2J2, UBE2T, UBE2V2, UBE3B, UBOX5, UCK1, UEVLD, UFSP1, UGT2B7, UMPS, UNC5C, UNKL, UPF3B, USO1, USP20, USP27X, USP30, USP40, USP51, UST, VANGL1, VASH1, VASH2, VAX2, VEGFD, VEPH1, VILL, VIPAS39, VKORC1L1, VMAC, VPS26C, VPS33A, VPS4B, VRK3, VSIG10, VSIR, VWF, WBP1L, WBP4, WDCP, WDHD1, WDR31, WDR33, WDR53, WDR59, WDR5B, WDR73, WDR89, WDR93, WIPF1, WIPF3, WIPI1, WNT10B, WWC1, XAF1, XIAP, XK, XKR3, XKR9, XPC, XPNPEP3, XPO7, XRCC1, XRCC2, XRCC4, XRRA1, XYLT1, XYLT2, YAE1, YIPF4, YPEL4, ZACN, ZBED3, ZBED5, ZBED8, ZBED8L, ZBTB20, ZBTB22, ZBTB37, ZBTB40, ZBTB42, ZBTB47, ZBTB48, ZBTB8A, ZC3H10, ZC3H11B, ZC3H12C, ZC3H13, ZC3H4, ZC3H6, ZC3HC1, ZC4H2, ZCCHC10, ZCCHC14, ZCCHC2, ZCCHC24, ZCCHC7, ZCCHC9, ZDHHC11, ZDHHC13, ZDHHC6, ZER1, ZFHX2, ZFP14, ZFP2, ZFP41, ZFP62, ZFP64, ZFP69, ZFP69B, ZFP90, ZFPM2, ZFYVE28, ZGLP1, ZHX2, ZIK1, ZKSCAN1, ZKSCAN2, ZKSCAN3, ZKSCAN7, ZMIZ1, ZMYM1, ZMYM4, ZNF100, ZNF107, ZNF114, ZNF117, ZNF132, ZNF133, ZNF135, ZNF138, ZNF140, ZNF141, ZNF142, ZNF143, ZNF16, ZNF160, ZNF165, ZNF169, ZNF175, ZNF181, ZNF189, ZNF19, ZNF197, ZNF2, ZNF200, ZNF202, ZNF208, ZNF214, ZNF221, ZNF223, ZNF224, ZNF225, ZNF229, ZNF232, ZNF233, ZNF239, ZNF250, ZNF251, ZNF253, ZNF254, ZNF257, ZNF268, ZNF273, ZNF274, ZNF28, ZNF280B, ZNF280D, ZNF284, ZNF285, ZNF286A, ZNF287, ZNF30, ZNF300, ZNF302, ZNF311, ZNF320, ZNF324, ZNF324B, ZNF334, ZNF337, ZNF33A, ZNF346, ZNF347, ZNF362, ZNF367, ZNF37A, ZNF382, ZNF383, ZNF391, ZNF396, ZNF397, ZNF404, ZNF41, ZNF425, ZNF426, ZNF429, ZNF43, ZNF431, ZNF433, ZNF438, ZNF439, ZNF440, ZNF441, ZNF442, ZNF443, ZNF445, ZNF446, ZNF461, ZNF470, ZNF474, ZNF480, ZNF483, ZNF485, ZNF486, ZNF490, ZNF491, ZNF497, ZNF501, ZNF502, ZNF510, ZNF514, ZNF516, ZNF517, ZNF518B, ZNF525, ZNF526, ZNF544, ZNF546, ZNF547, ZNF550, ZNF554, ZNF555, ZNF556, ZNF557, ZNF558, ZNF561, ZNF563, ZNF565, ZNF566, ZNF568, ZNF569, ZNF572, ZNF573, ZNF577, ZNF583, ZNF585A, ZNF585B, ZNF594, ZNF596, ZNF600, ZNF605, ZNF607, ZNF609, ZNF610, ZNF611, ZNF616, ZNF619, ZNF620, ZNF623, ZNF624, ZNF626, ZNF627, ZNF629, ZNF638, ZNF641, ZNF644, ZNF646, ZNF653, ZNF658, ZNF66, ZNF665, ZNF674, ZNF680, ZNF681, ZNF691, ZNF696, ZNF7, ZNF70, ZNF700, ZNF701, ZNF71, ZNF713, ZNF714, ZNF724, ZNF730, ZNF737, ZNF740, ZNF747, ZNF75A, ZNF75D, ZNF76, ZNF761, ZNF763, ZNF764, ZNF766, ZNF772, ZNF774, ZNF775, ZNF776, ZNF780B, ZNF786, ZNF79, ZNF790, ZNF791, ZNF8, ZNF81, ZNF813, ZNF814, ZNF816, ZNF823, ZNF836, ZNF839, ZNF846, ZNF85, ZNF853, ZNF860, ZNF862, ZNF875, ZNF879, ZNF91, ZNF93, ZRANB3, ZSCAN16, ZSCAN20, ZSCAN22, ZSCAN23, ZSCAN26, ZSCAN29, ZSCAN30, ZSCAN31, ZSCAN32, ZSWIM3, ZSWIM4, ZSWIM9, ZYG11B

Column: 41467_2022_34179_MOESM7_ESM.xlsx-Fig_4e-Unnamed_9
Genes (1135): AAMP, AARSD1, ABCD2, ABHD16A, ABHD17A, ABHD17B, ABHD5, ABI1, ACTB, ACTBL2, ACVR2A, ADAMTS4, ADAT3, ADI1, ADM, ADNP2, ADRB2, ADRM1, AFF2, AFG2B, AGBL3, AGER, AHR, AJM1, AKAP1, AKAP13, AKAP8L, AKIRIN2, ALKBH5, ALKBH6, ALMS1, AMH, ANG, ANGPTL1, ANGPTL4, ANKHD1, ANKRD10, ANKRD13B, ANKRD30B, ANKRD37, ANXA1, ANXA2R, AQP10, AQP3, ARC, ARGLU1, ARHGAP26, ARHGAP29, ARHGAP33, ARL4C, ARL4D, ARL6IP1, ARMC5, ARRDC3, ARRDC4, ASB4, ASGR1, ASNS, ATF3, ATF5, ATOH7, ATP1B1, ATP1B2, ATP6V0B, ATP6V1G2, ATXN2L, ATXN7L2, AVPR2, AXIN2, B3GNT2, B4GALNT4, BACC1, BACH1, BAHD1, BAIAP2L2, BBC3, BCL10, BCL2, BCL2L11, BCL6, BCLAF1, BCOR, BEX2, BIK, BRD2, BRD4, BRICD5, BRMS1L, BTG1, BTG2, C11orf96, C12orf57, C15orf61, C17orf58, C1QL4, C1orf174, C1orf216, C22orf39, C3orf52, C3orf80, C8orf88, C9orf43, C9orf78, CACNA1A, CACNA2D2, CAGE1, CALM3, CALML6, CAMK2N1, CAMKMT, CAMSAP1, CAPN15, CARMIL2, CATSPERQ, CBLN1, CBX4, CBX8, CCAR2, CCDC106, CCDC160, CCDC71L, CCDC80, CCDC87, CCDC88C, CCDC9, CCL2, CCN1, CCN2, CCNA1, CCNB2, CCNG2, CCNJ, CCNT1, CCNT2, CCSAP, CD164, CD34, CD68, CDC14A, CDC40, CDC73, CDH23, CDH24, CDK2AP2, CDK5R1, CDKL3, CDKN1A, CDKN1C, CDKN2D, CEBPA, CEBPB, CEBPD, CEBPG, CELF1, CENPC, CEP152, CEP295NL, CFHR1, CHCHD7, CHD1L, CHD7, CHI3L2, CIART, CIMAP1B, CIMIP2A, CISH, CITED2, CITED4, CKB, CLDN12, CLDN23, CLDN4, CLDN6, CLDND2, CLEC2B, CLEC2L, CLK1, CLP1, CNBD2, CNFN, CNIH2, CNN3, CNTF, CNTNAP3C, COL1A1, COL2A1, COL5A1, COMMD3, COPRS, COPS7B, COX20, CPB2, CPEB2, CPSF6, CREBBP, CRKL, CRTC2, CRY1, CRYM, CSF3, CSKMT, CSNK1E, CSRNP1, CT45A10, CT45A5, CTLA4, CTR9, CTSL, CWF19L2, CXCL1, CXCL2, CXCL3, CXXC1, CYP1B1, CYP26A1, CYP27B1, CYP51A1, DACT1, DAXX, DBR1, DCLK2, DCP2, DCUN1D3, DDIT4, DDIT4L, DDN, DDX39B, DDX47, DEDD2, DEPDC7, DEPP1, DGAT1, DGCR8, DHRS1, DHX38, DICER1, DIPK2A, DKK1, DKKL1, DLC1, DLG2, DLL4, DLX1, DLX2, DLX3, DLX5, DMRTA1, DNAJB2, DNAJB4, DNAJC25, DNLZ, DR1, DUSP1, DUSP2, DUSP5, DUSP6, DYNC1LI1, DYNLL1, DYRK1A, EAF1, ECPAS, EDC4, EFNA1, EFNA3, EFNB1, EGLN1, EGLN3, EGR1, EGR2, EID3, EIF1, EIF4A1, EIF4A3, ELFN1, ELL2, ELL3, ELMO3, ELOA, ELOVL3, ELOVL4, EN1, EN2, ENTREP1, EPAS1, EPB41L4B, EPC2, EPHA4, EPHB3, EPOP, EREG, ERICH6, ERLIN1, ERMP1, ERRFI1, EVX2, EWSR1, F12, F2RL1, F3, FAM117B, FAM171B, FAM234B, FAM43A, FASN, FASTKD5, FBN2, FBRS, FBXL16, FBXL22, FBXL3, FBXL6, FBXO33, FBXW7, FDXR, FEZF1, FGD6, FGF22, FGF23, FGFR1OP2, FGFR3, FHIP1B, FLVCR2, FNBP1L, FOS, FOSB, FOSL2, FOXA1, FOXC1, FOXD1, FOXF1, FOXF2, FOXG1, FOXO1, FRG1, FRG2, FSBP, FSCN1, FSCN3, FTH1, FTL, FUNDC2, FUS, FUT4, FZD4, FZD7, G0S2, GADD45A, GADD45B, GAL, GALNT18, GAS1, GAS6, GATA2, GATA3, GATA6, GDF9, GDI1, GEM, GET4, GJB3, GLRX, GLUL, GMNC, GMNN, GNA13, GNAI1, GNAI3, GNPDA2, GPCPD1, GPER1, GPR3, GRB14, GRB7, GRHL1, GRPEL2, GXYLT1, H1-1, H1-10, H1-2, H2AC12, H2AC15, H2AC21, H2AC25, H2AC4, H2AC8, H2AJ, H2AP, H2AX, H2AZ1, H2BC15, H2BC18, H2BC21, H2BC26, H2BC9, H3-3A, H3C1, H3C10, H3C3, H3C8, H4C11, H4C12, H4C16, H4C3, H4C6, HAP1, HAPSTR1, HAUS3, HBEGF, HCST, HDAC10, HDIP1, HERC3, HES2, HES6, HEXIM1, HEY1, HHEX, HIC2, HIPK3, HMBOX1, HMGCS1, HMGN5, HMOX1, HMX3, HNRNPA0, HNRNPH1, HNRNPU, HOXA10, HOXA11, HOXA4, HOXA9, HOXB2, HOXB5, HOXB6, HOXB7, HOXB9, HOXC10, HOXC13, HOXC4, HOXC5, HOXC6, HOXC8, HOXC9, HOXD1, HOXD13, HOXD3, HOXD4, HOXD9, HRC, HRCT1, HSD11B1L, HSD11B2, HSD3B7, HSPA1A, HSPA1B, HSPA5, HSPB1, HSPB6, HTR7, HUS1B, HYPK, IBA57, ICAM5, ID1, ID2, IER2, IER3, IER5, IER5L, IFI30, IFRD1, IGFBP6, IGFLR1, IGSF6, IL10, IL11, IL12A, IL17RE, IL23A, IL33R, IL4I1, ING1, INO80C, IPO4, IRF1, IRF2BP2, IRF2BPL, IRF6, IRF7, IRS2, IRX2, IRX3, IRX5, ISG15, ISLR2, ISOC1, IST1, ISYNA1, ITPRIP, IZUMO4, JADE1, JAG1, JUN, JUNB, JUND, KANSL1, KAT2A, KBTBD6, KBTBD8, KCNE4, KCNJ2, KCTD6, KDM1A, KDM3A, KDM5B, KDM6A, KHDRBS3, KHSRP, KIF1B, KIRREL3, KITLG, KLC3, KLF10, KLF11, KLF16, KLF2, KLF4, KLF5, KLF6, KLHL11, KLHL15, KLHL17, KLHL31, KMT2C, KMT5B, KMT5C, KPNA2, KRT10, KRT17, KRT18, KRT27, KRT8, KRTAP19-1, KRTAP2-3, KTI12, LACTB, LAG3, LAGE3, LAMC2, LARP1B, LBH, LBX1, LCN2, LCOR, LDB1, LENG8, LGR4, LIF, LIFR, LMO2, LPAR6, LRCH4, LRFN4, LRIG1, LRRC37B, LRRTM2, LTB, LUC7L3, LUZP1, LYPD3, LYSMD2, LYZ, MAB21L1, MACIR, MAF, MAFA, MAFB, MAFF, MAFG, MAGED1, MAGEE1, MAGEH1, MAGEL2, MAGI1, MAGI2, MAGI3, MAMDC4, MAP1LC3C, MAP3K2, MAP3K21, MAP3K8, MAPKAPK2, MAPKBP1, MAPRE1, MARCHF10, MARCKS, MARCKSL1, MATN4, MATR3, MAZ, MC4R, MCL1, MCPH1, MED12L, MED13L, MED18, MED26, METRNL, METTL17, MEX3B, MEX3C, MIA2, MICAL3, MID1IP1, MIDN, MIER1, MISP3, MKNK2, MKRN2, MMP9, MMRN2, MNT, MNX1, MOAP1, MOGAT1, MORF4L1, MROH6, MRPL34, MRPL38, MRPL44, MRPS24, MSH4, MSL2, MSMO1, MSX1, MSX2, MT1A, MT1X, MT2A, MTA2, MTARC1, MTMR11, MTMR3, MTX3, MUTYH, MVB12B, MVD, MXD1, MXRA8, MYO1F, NAA16, NAP1L3, NAPB, NAT16, NBPF1, NCBP2AS2, NDUFS3, NECAP1, NECTIN3, NECTIN4, NEFL, NEFM, NEUROG2, NFIA, NFIL3, NFKBIA, NFKBIZ, NFYA, NHLH2, NHLRC4, NKRF, NKX2-2, NKX2-3, NKX2-4, NKX2-5, NKX3-1, NKX6-1, NLRP3, NMB, NMD3, NME2, NMU, NNAT, NOP2, NOP56, NOPCHAP1, NOS1AP, NOTUM, NPM3, NPW, NR1D1, NR2F1, NR2F2, NR2F6, NR3C2, NR4A2, NRARP, NRBP1, NRG3, NRIP1, NRIP3, NSMCE3, NT5DC3, NTN1, NUAK2, NUDT10, NUDT11, NUDT15, NUP35, NXF1, NXPH4, OAT, OAZ1, ODC1, OLFML3, OMP, OR4F15, OSBPL7, OSER1, OSR2, OTP, OTUD1, OTUD3, OTULIN, OTX1, OXCT2, P2RY11, PABPN1, PALM3, PANX1, PAPOLB, PAQR3, PAX3, PAXBP1, PBDC1, PCDH10, PCDH17, PCDH18, PCDHA13, PCDHA4, PCDHA7, PCGF1, PCNA, PDE4B, PDE4D, PDK4, PDP1, PDXP, PDZD8, PEG10, PELI1, PELO, PER1, PEX39, PGAP1, PHF13, PHLDA1, PHLDA2, PIF1, PIM1, PITX2, PJVK, PLAU, PLCL1, PLEKHA8, PLEKHF2, PLK2, PLPP5, PLXNB3, PMAIP1, PML, PNISR, PNMA1, PNMA6A, PNP, PNPLA2, PNPLA7, PNRC1, POFUT4, POLE3, POLR2A, POLR2F, POMGNT2, POMK, POP7, POTEE, POTEF, POU3F2, POU3F3, PPIF, PPM1A, PPM1D, PPP1R13B, PPP1R15B, PPP1R18, PPP1R2, PPP1R27, PPP1R2B, PPTC7, PPY, PRAC1, PRDM1, PRDM12, PRDM2, PRKAB2, PRKAR2B, PRPH, PRRT2, PRSS27, PRSS53, PSD4, PSPC1, PTGER4, PTGS2, PTMA, PTPN6, PTPRN, PTX3, RAB11FIP1, RAB11FIP5, RAB30, RAB33B, RAC3, RASD1, RASGEF1A, RASL11A, RBM12, RBM14, RBM15, RBM22, RBM24, RBM33, RBM34, RCHY1, RCL1, RCOR2, RFK, RGCC, RGMB, RGS16, RGS2, RGS3, RHBDL1, RHEBL1, RHOB, RHOV, RLF, RNASEK, RND1, RND3, RNF103, RNF11, RNF113A, RNF122, RNF139, RNF168, RNF19B, RNF227, RPA4, RPL21, RPL22L1, RPL3L, RPRD2, RPS10, RPS17, RRAGB, RSRP1, RTL5, RTN4, RUSC1, RYBP, S100A14, S1PR1, SAMD5, SAT1, SBDS, SCAF4, SCAF8, SCML1, SCML2, SCN1B, SCO2, SEMA4C, SEMA7A, SERPINE1, SERTAD1, SERTAD2, SERTAD3, SESN2, SETD2, SF1, SFN, SFPQ, SGK1, SHISA2, SHISA3, SIAH1, SIRT7, SIX2, SLC10A3, SLC16A1, SLC17A7, SLC1A3, SLC22A4, SLC2A3, SLC30A1, SLC30A3, SLC35E4, SLC38A2, SLC39A1, SLC61A1, SLC6A12, SLC9A9, SLK, SMAD7, SMIM13, SMOX, SMURF1, SNAI1, SNAPC2, SNX15, SNX18, SOCS1, SOCS3, SOCS5, SOCS6, SOWAHC, SOX11, SOX18, SOX2, SOX4, SOX8, SOX9, SP5, SP8, SPHK1, SPIN2B, SPIN3, SPIN4, SPNS1, SPRR2D, SPRY2, SPSB3, SPTY2D1, SRCAP, SRF, SRGN, SRPK3, SRRM2, SRRT, SRSF2, SRSF5, STAM, STK17A, SUGT1, SUMO4, SWSAP1, SYP, TAC1, TAF13, TAF5L, TAF9, TAGLN2, TAOK2, TARBP2, TBCC, TBX3, TCHH, TCIM, TDO2, TENT5A, TENT5B, TERF2IP, TEX14, TFAP2C, TFRC, TGFBR3L, TGIF1, THAP11, THAP12, THBS1, THOC3, TICAM2, TIGD3, TIMM23B, TINAGL1, TIPARP, TLE1, TLE3, TLE4, TLNRD1, TLX3, TM2D3, TMEM100, TMEM121B, TMEM131L, TMEM158, TMEM185A, TMEM201, TMEM253, TMEM52, TMEM64, TMEM65, TMEM74, TMPO, TMPPE, TMSB10, TMSB15B, TMSB4X, TNFAIP3, TNFRSF13C, TNFSF9, TNNC1, TOB1, TOPORS, TP53BP2, TP53INP2, TPBG, TPM2, TRAPPC5, TRIAP1, TRIB1, TRIM28, TRIM36, TRIM47, TRIM59, TRMT11, TSC22D1, TSC22D2, TSC22D3, TSEN54, TSLIG3A, TSLP, TSPAN13, TSPYL2, TSSK6, TSTD1, TTC9B, TTPA, TUBA1A, TUBB2A, TUBB2B, TUBB4B, TUBB8, TUBB8B, TUFT1, TUSC1, TVP23C, TXNIP, TYMP, TYW1B, U2AF1L4, U2AF2, UBC, UBE2C, UBE2D1, UBE2Q1, UBE2Q2, UBE2V1, UBP1, ULBP2, UNC119, UQCC4, USP21, USP31, USP42, USP7, VAMP1, VAMP2, VAMP8, VARS2, VASN, VEGFA, VWDE, WASF3, WDFY2, WDPCP, WDR74, WEE1, WSB1, WTAP, XKR6, XKR8, YAF2, YARS2, YBX3, YPEL2, YTHDF3, YY1, ZAR1L, ZBTB10, ZBTB18, ZBTB34, ZBTB8B, ZC3H12A, ZCCHC12, ZCCHC18, ZCCHC3, ZFAND2B, ZFP36, ZFP36L1, ZFP36L2, ZFTA, ZIC1, ZIC2, ZIC3, ZMAT3, ZNF124, ZNF184, ZNF207, ZNF213, ZNF235, ZNF26, ZNF263, ZNF280A, ZNF296, ZNF365, ZNF462, ZNF503, ZNF529, ZNF540, ZNF580, ZNF587B, ZNF622, ZNF668, ZNF695, ZNF699, ZNF703, ZNF738, ZNF768, ZNF804A, ZNF831, ZNRF1, ZNRF2, ZXDB

Column: 41467_2022_34179_MOESM7_ESM.xlsx-Fig_4l-Unnamed_1
Genes (6): FOS, FOSB, GADD45B, JUN, JUNB, PTGS2

Column: 41467_2022_34179_MOESM7_ESM.xlsx-Supplementary_Fig_2d-Unnamed_1; 41467_2022_34179_MOESM7_ESM.xlsx-Supplementary_Fig_2f-Unnamed_1
Genes (5): ATM, BRCA1, FANCI, RAD51, XRCC2

Column: 41467_2022_34179_MOESM7_ESM.xlsx-Supplementary_Fig_2e-Unnamed_1; 41467_2022_34179_MOESM7_ESM.xlsx-Supplementary_Fig_2g-Unnamed_1
Genes (5): ATM, CHEK1, FANCI, RAD51, XRCC2
